Paper: PMC3552693
Source: Rummagene, which extracts columns of genes from supplementary tables. Genes are given as human symbols even where the study used another organism, and not in the table's order.

Column: 1755-8794-6-S1-S4.nxml--Genesymbol; 1755-8794-6-S1-S4.pdf-6-Genesymbol
Caption: Table **3**  gene expressions changes in 15-marker panelFAM135ANOD1POMT2LEFTY2WISP1FABP1POLR3AICA1TMED8C5orf20ALG10SLC33A1PLCG1LMOD3FLJ44635
Genes (14): ALG10, CCN4, DCANP1, FABP1, FAM135A, ICA1, LEFTY2, LMOD3, NOD1, PLCG1, POLR3A, POMT2, SLC33A1, TMED8

Column: 1755-8794-6-S1-S4.pdf-5-Unnamed_0
Genes (12): ALG10, CCN4, DCANP1, FABP1, FAM135A, ICA1, LEFTY2, NOD1, POLR3A, POMT2, SLC33A1, TMED8

Column: 1755-8794-6-S1-S4-S1.docx-0-Molecule
Caption: linked with the fifteen-marker panel are signaling, hemostasis, hormone, and immune system (Additional file **1**)  Additional file 1Pathway analysis for the fifteen-marker panel  Click here for file
Genes (8): FABP1, ICA1, LEFTY2, NOD1, PLCG1, POLR3A, POMT2, SLC33A1
